Paper: PMC12269544
Gene lists read by software from the paper's tables and supplementary files (Rummagene). Names were converted to human gene symbols, whatever the organism studied; row order is not kept.

Column: EOS-133-e70018-s001.pdf-17-Unnamed_0
Genes (8): RPS13 RPS15 RPS16 RPS17 RPS18 RPS19 RPS20 RPS21
